Source: Rummagene, which extracts columns of genes from supplementary tables. Genes are given as human symbols even where the study used another organism, and not in the table's order.

Genes (19): TGFBR1, TGFB1, TGFB2, SMAD3, MMP10, TNFSF14, TGFBR3, TGFBR2, CAV3, SMAD4, MMP1, SPP1, SMAD2, MMP9, TGFB3, TNFRSF14, CAV1, MMP2, CAV2
Column: 12920_2023_1686_MOESM3_ESM.xlsx-Sheet1-GeneName
Caption: of SNPs was conducted for 7 genes related to fibrosis (Table S1). In Table S**2**  Additional file 3: Table S2. Genetic information on SNPs of fibrosis-related genes

Paper: PMC10591404
